Gene lists read by software from the paper's tables and supplementary files (Rummagene). Names were converted to human gene symbols, whatever the organism studied; row order is not kept.

Genes (768): RERE, CASP1, FOS, DUSP2, SRRM2, RPL39, TMSB10, SSH2, ATP5MC3, ATP5MC1, RAB11FIP1, FBXW7, HLA-A, SRSF11, UGP2, KANSL1, PPP6R3, LGALS3, JAZF1, ARHGAP15, BEX3, ANXA4, CCDC88C, EXOC4, RPL19, TGFB1, SMCHD1, PARK7, PCSK7, PMAIP1, PPP3CC, UBE2H, KDM2A, CORO1B, ASH1L, CCND3, CD6, HSPA1A, GNG2, RARRES2, DENND4A, ETV6, SIK3, ECH1, ADGRE5, WSB1, TUBA1B, SIRPG, CBLB, PDK4, FLI1, CASP8, CMIP, FRYL, GZMM, ZHX2, PAN3, GNA13, EZR, FOXP3, MGAT5, RCOR1, RGCC, RNF181, UBASH3B, MGST1, UHRF2, HLA-DRB1, POLR2A, SKAP1, PRKCH, OGA, TUT4, CLU, DNAJB6, IFITM3, MSI2, TMEM205, TPT1, HSBP1, FTH1, GBP5, RGS1, SMARCA2, UBAC2, MAP3K2, S100A13, RPL5, TMEM141, HMGN3, RNF149, APBB1IP, RPS12, LPIN1, MYL12A, DNPH1, ARIH1, NAT8, PRDX4, PTPN13, CEBPD, CD52, RPL10, MPZL3, DPYD, ELL2, CRYBG1, ARB2A, CTSB, IQGAP2, REL, NCOA3, CTSC, SLC2A3, CD63, CD7, DIAPH1, STIM1, NPC1, TRPS1, KAT6A, CAMK2D, ATP1B1, STMN1, OGT, RAP1A, DNAJB4, PRDX2, SNX9, AIF1, ADIRF, TNFRSF4, TNIK, CARD11, ATP11B, CRYAB, PDE3B, CXCL14, DEFB1, PTMS, TIGIT, STAT3, PHTF2, JMY, HNRNPH1, NCOR1, NCOA2, LRBA, MYCBP2, PAG1, ZNF644, CD69, STAG1, RANBP9, JUN, WIPF1, SEC61G, ZBTB20, PKM, INPP5D, RAP1B, PARP8, APOE, DUSP16, ATP2A2, CST3, RAB7A, NIPBL, CD58, ARHGAP26, LITAF, RPLP1, NSD3, CYRIB, PDCD6, CUL3, LDLRAD4, ATP2B4, GNB1, KMT2C, CCL4L2, TRA2A, PPP2R5C, PICALM, RAB8B, OGDH, RUNX1, MT2A, IFITM1, TCF25, HILPDA, TNFRSF9, HOPX, NDFIP1, PPP3CA, GPHN, PIK3R1, SAA1, IKZF1, RAB9A, PDE4D, RPLP0, GATAD2A, TNFRSF18, KAT2B, ACTB, EPS15, FKBP2, IL2RA, DNM2, CAB39, KLRB1, ERN1, HLA-DMA, STAT4, HLA-DRB5, DYNLL1, WNK1, STK24, NIBAN1, PLEKHA2, MKLN1, KRT18, WDR26, GZMH, YWHAE, NKTR, TMEM176A, SOD1, ARID1B, MACF1, FXYD5, HINT1, CTLA4, VAMP8, FOXN3, IL6ST, FAF1, PLAAT3, P2RY8, HSPH1, HSPA1B, PLIN2, BNIP3, BACH1, RNF115, ESYT2, PRKX, JAK1, MT1X, CYB5A, NAMPT, SLA, ITPKB, CD8A, AKNA, RPL34, MAP2K1, MAML2, GZMA, AKT3, ADD3, ATP5PF, PLCL1, STAM, SPTAN1, CLIC1, COX8A, BTG3, TOP1, PAFAH1B1, LSP1, BIRC6, ZBTB38, GPRIN3, MARK3, CST7, RAB1A, ARID4B, ACTN4, DNAJB1, RASA2, KDM6A, RNF19A, CCNH, CHST11, SEPTIN6, HPGD, CACYBP, KLF12, RNF213, APOC1, JMJD1C, XYLT1, ABCC1, HECA, ARID5B, CKS2, NFKB1, BSG, RPL18A, TBC1D4, CDC42SE2, SMS, PDE7A, MRTFA, CASK, HCFC1R1, RPL18, ZNF831, DUSP10, RPS5, TBC1D5, AP2S1, PTPRJ, BCL2, CD9, GALM, NABP1, ABI1, KLF2, KMT2E, DYNC1H1, PIAS1, BACH2, CHCHD10, HIPK1, RAB2A, JCHAIN, GRB2, RPS13, C1QB, PTTG1, HERPUD1, TNRC6B, CD44, RANBP2, CD27, ACAT1, CYB5R3, ETS1, NDUFAB1, IL7R, ST3GAL1, ZFAND3, NEDD9, HLA-DPB1, UBAP1, GLRX, PRRC2C, CALM3, BRD4, UBE2G1, CCSER2, VAV3, GPCPD1, ATP5PO, PFN1, S100A4, KRT8, SETD2, TANK, IL32, RAPGEF1, ARL15, SREBF2, REXO2, CELF1, SPAG9, AKAP13, PPIA, RHOH, RPS10, SPP1, PCNX1, IGFBP7, SPINT2, ITSN2, PBX4, UQCRQ, NFE2L2, GPBP1, ZFAND2A, NOP58, ACAA2, PTK2B, MAPRE2, PCM1, PRDM2, EPB41, FUS, CAMK4, ANKRD17, MAST4, TRAF3, TRERF1, PTPRC, CHD1, SP140, GSPT1, SLC4A7, PFKFB3, HLA-DQA1, BRAF, USP34, GPATCH8, DYRK1A, USP9X, ATOX1, MBNL2, SH3BGRL3, PIP4K2A, RFX3, RAPGEF2, SGMS1, LDHA, GPX1, PSME4, SLC7A5, NR3C1, CNDP2, FOXO3, ZEB2, DNAJC1, SCML4, GLCCI1, BAZ1A, CLASP1, RPS27A, IQGAP1, TAOK3, NFAT5, SYAP1, GLG1, HSPA6, BICDL1, RPL29, RTN4, PRKCA, PTPN22, TBL1XR1, RAB11A, COX6A1, COG5, GATAD2B, HLA-DPA1, HNRNPC, AFF1, MGST3, TUBB, CD24, TAF15, TYROBP, GBF1, HUWE1, ITK, KIF13B, HCST, PHLPP1, DOCK10, MRPL40, TIAM1, ZNF331, CARD16, VPS13B, FTL, C1QA, ASXL1, PRDX5, CHD2, ANK3, PRKCQ, ATP2B1, STK10, STK4, TMC8, CD151, PAK2, EPC1, C1QC, FABP7, INPP4B, ID2, TIMP1, AKR1A1, NKG7, RPL32, CTSW, GPX4, PPP1R14B, MTDH, PDE4B, FNDC3B, IGFBP4, CCR7, FKBP5, FNBP4, RHOC, FNBP1, RBMS1, FBXO11, DDX6, CD74, GADD45B, SYTL3, PSAP, OSBPL8, RPS8, MDH1, RLF, LPIN2, AHNAK, FAM13B, TGFBR2, TPI1, HERC1, COXFA4L2, CDK17, ABHD3, HSPA8, C12orf57, TSPYL2, B4GALT1, RPL13, CDKAL1, CREBBP, SFPQ, USP47, IKZF3, GAPDH, SLC38A1, ENO1, RASA1, CD81, VKORC1, MIF, CD247, VIM, MYH9, TNFRSF1B, NEK7, TMEM176B, ZNF609, PHF20, RBM6, ZEB1, SYNE2, ADK, MECP2, ICA1, HSP90AB1, H4C3, CDV3, EEF1A1, SMURF2, STK17B, ZMYM2, NDUFB2, ELMO1, GZMK, RNF38, TBCA, QKI, ZSWIM6, CRY1, SAMHD1, SH3BGRL, BRI3, ZFAND6, BTBD9, BBLN, CD96, ZC3HAV1, PELI1, THEMIS, PRELID1, CLEC2D, SCAF11, S100A10, MZT2B, SMYD3, BCL11B, CNOT6L, ELOVL5, HELZ, HMGN2, ATF7IP, SEMA4D, NNMT, RALGAPA1, CDC14A, USP15, ANKRD11, RBM39, FXYD2, OAZ1, IFNGR1, UTRN, GSTP1, ATRX, HLA-DRA, SMAP2, NCK2, RORA, GLS, MED13L, MRPL51, PGRMC1, CAMK1D, USP36, SAT1, PITPNC1, BAX, SH3KBP1, CEMIP2, B2M, NDUFC1, RAP1GDS1, RAC2, SERPINA1, AFF4, RPSA, SERPINB9, STIM2, MSN, WAC, PSMB8, DDX17, CDK2AP2, CALM2, HP1BP3, PRKCB, RELB, MAP3K1, NFATC2, LRRFIP1, SIK2, COX5B, RASA3, RPS27L, ZNF292, RSRP1, RPA3, JARID2, CRIP2, ARHGEF3, ATP1B3, PUM1, SIPA1L1, NUPR1, USP3, PDS5A, KAT6B, PEBP1, ACAP2, CRADD, TNFAIP8, PPP1CB, IPCEF1, STAT5B, UBR2, RIPOR2, PHPT1, DUSP4, N4BP2L2, ANKRD44, NPC2, MAP3K5, SERINC5, SFMBT2, INPP4A, ZNRF2, CTSD, AKR7A2, PACS1, AGO2, HNRNPLL, TSPAN5, LPP, RBPJ, SRPK2, NCOA1, HIVEP2, TLK1, CCL4, ICOS, ACTG1, ARID2, FOXO1, RHOB, RPS3A, MBNL1, LYZ, ELF1, CYSTM1, NAP1L4, FCER1G, PHLDA1, ANXA1, FAM107B, MBP, CELF2, STAU1, CAPZA1, RABGAP1L, MALT1, NUP98, GBP2, PDZK1IP1, CEP85L, FYN, ADAM10, ARPC1B, TXN, UBR5, DOCK8, HSPD1, SKI, LDHB, MAP3K4, RPL11, UCP2, RPS6KA3, GPX3, RUNX3, BATF, HLA-DQB1, STAG2, KIF2A, GSTA1, PGK1, IFITM2, UBE2K, ODF2L, GOLGB1, TUBB4B, TTN, MYO9B, DOCK2, HSP90AA1, PRKAR2A, PTPN1, REV3L, CNST, PPP1R16B, TMEM131L, SLAMF1, ATXN1, PRDM1, DEPP1, EML4, GRK5, CYTH1, LTB, LAPTM4A, BCAS3, ANKRD28, IKZF2, SNX25, SAMSN1, CCL5, RPS4X, TOX, MAP4K4, FBXO34, OSBPL3, NUFIP2, PHACTR2
Column: jitc-13-1-s004.xlsx-CD4_T-gene_id

Genes (771): TNIK, BCL2, CD247, HSPH1, UBE2H, NKG7, NDUFC1, MPZL3, CUL3, AKR7A2, NFATC2, GNB1, TCF25, CDC42SE2, DPYD, S100A13, SFPQ, TSPAN5, TRAF3, PPP2R5C, BEX3, PTTG1, TRA2A, HP1BP3, ABCC1, PRDX5, GATAD2B, H4C3, CHD2, CDV3, SPP1, ATP2B4, PRRC2C, MAP3K1, PAG1, FNBP1, MSN, SMURF2, WIPF1, PLAAT3, PPP1R14B, STAT4, MT-CO1, PAN3, TBL1XR1, OGT, BACH2, RASA3, GOLGB1, HSBP1, IGFBP4, FOXN3, CELF2, USP36, STIM1, HLA-DRB1, PAK2, GSTA1, TMEM176B, ZFAND6, DEFB1, ELOVL5, CCSER2, RPL13, UBR2, ZFAND2A, ICA1, CDK2AP2, ARIH1, PICALM, ZNF831, ARL15, KRT18, USP34, CD52, NEK7, DENND4A, JARID2, ACAT1, RSRP1, STK17B, LDHA, RNF149, ATP1B1, KMT2E, AFF4, NCOR2, MYO9B, IL2RA, TNFRSF1B, GAPDH, PPP6R3, MAML2, STAG1, MGST1, CRY1, TPT1, JMY, HLA-DPB1, PACS1, KLF2, HMGN2, B2M, NCOA3, FNBP4, RORA, RPL10, STIM2, SREBF2, SYNE2, LGALS3, CTSW, GPX1, PTPN13, KRT8, PELI1, RPS4X, APOE, CBLB, RPL29, PRDX4, RPS27L, PIP4K2A, DYNLL1, P2RY8, ATF7IP, ZMYM2, CAPZA1, BRAF, UGP2, GBP2, PRKCQ, FYN, CCR7, PSME4, RNF38, CD44, NCOA1, CLU, CLEC2D, MAP2K1, STK4, APOC1, ARID5B, REXO2, TMSB10, CTSB, JCHAIN, MDH1, CCL4L2, CALM3, RGS1, BACH1, KIF2A, PKM, TTN, MRTFA, SLC2A3, KAT6B, PDS5A, HOPX, CASP8, EZR, MAST4, LYZ, RAB2A, TLK1, ADAM10, HLA-DPA1, MRPL51, CNDP2, CDKAL1, SKAP1, CAMK4, IKZF2, SMS, RAP1B, NDUFB2, ZNRF2, ESYT2, VIM, HLA-DQA1, FUS, LSP1, CTLA4, SERPINA1, ABI1, ATRX, ASH1L, KIF13B, ITK, PTPRC, CXCL14, ELF1, C12orf57, CAMK2D, SYTL3, ANXA1, NDFIP1, GATAD2A, RPL19, KAT2B, INPP4A, ATP1B3, RNF181, ARID4B, ZNF292, FTH1, ECH1, C1QC, RANBP2, NFAT5, RNF19A, PCSK7, ADIRF, FKBP2, GLS, HSPA1B, STAM, SRPK2, WAC, ITPKB, IFITM2, CRADD, HNRNPH1, SNX9, RPL18A, RIPOR2, CCNH, RPS12, IKZF1, GZMK, CASK, NKTR, OAZ1, CELF1, ARHGEF3, ATP11B, COXFA4L2, HSPD1, RAB7A, CAMK1D, LDHB, NUPR1, FKBP5, REL, STK24, SPINT2, PRDM2, RPS27A, PDE3B, ELMO1, AFF1, TUT4, PTPRJ, MGAT5, RHOH, IFITM1, SRSF11, HIVEP2, SPTAN1, NEDD9, NFKB1, PLEKHA2, ATP5MC3, PFN1, TPI1, CST7, CYSTM1, SCAF11, ENO1, SPAG9, DOCK10, PRRC2B, CCND3, UBR5, ZSWIM6, OSBPL8, ARPC1B, MT-CO2, MBP, FXYD2, NABP1, APBB1IP, SKI, ODF2L, ACTG1, RERE, SAMSN1, RPL11, NOP58, TMEM131L, DNPH1, NFE2L2, CD63, RPS10, HSP90AA1, RPS8, CALM2, RAB11A, MIF, CARD11, SLC38A1, EXOC4, BCAS3, PLIN2, PAFAH1B1, DUSP16, RPS13, CCDC88C, SLC7A5, BNIP3, MYH9, IFNGR1, PPP1CB, HERC1, CCL5, CD69, SMYD3, MAPRE2, TNFAIP8, HILPDA, SH3BGRL3, TNFRSF4, RLF, ATXN1, RNF213, ANKRD17, GPHN, RPLP1, CREBBP, DOCK8, MAP3K4, FNDC3B, ATP2B1, HSPA1A, SIRPG, DDX17, BCL11B, GLG1, SCML4, CD24, SH3BGRL, OGDH, ZHX2, CAB39, COG5, FABP7, HMGN3, MKLN1, ERN1, RFX3, PIAS1, TIGIT, ARID1B, SMAP2, TOX, TIAM1, TNFRSF9, IPCEF1, CYB5A, HSPA6, PCNX1, RPS5, STMN1, AKT3, CLASP1, GLCCI1, JAK1, DNAJB6, UQCRQ, ID2, PRKCA, SYAP1, FBXO34, MRPL40, NCOR1, TOP1, CHD1, JAZF1, GLRX, RAPGEF1, LITAF, PARK7, CHST11, MSI2, ATP5PO, GPX4, HLA-A, PMAIP1, TGFB1, ANKRD44, PRELID1, QKI, PUM1, DYRK1A, RPL5, SMARCA2, PHF20, LPIN2, PRKCH, PPP3CC, RUNX1, RGCC, FAM13B, CTSD, COX6A1, NAMPT, GSTP1, SNX25, OSBPL3, CD58, HELZ, MGST3, DYNC1H1, PDE4D, ANKRD11, PIK3R1, MBNL2, IQGAP1, CEBPD, BAZ1A, TMC8, CEP85L, RAP1GDS1, COX8A, CACYBP, LAPTM4A, SP140, VAMP8, ZNF609, TNFRSF18, ATP5PF, GZMA, RHOB, CD27, PDE7A, IL32, NPC2, FTL, PRKCB, DUSP4, AIF1, RPL18, PFKFB3, N4BP2L2, MBNL1, THEMIS, AKNA, CDC14A, UHRF2, NIPBL, STAG2, UCP2, GNG2, KDM2A, MECP2, CNST, HNRNPC, UBASH3B, RPL32, UTRN, HUWE1, DUSP2, RABGAP1L, SIK3, DNAJB4, RPS6KA3, PTK2B, SEC61G, NNMT, SMCHD1, PTMS, AGO2, PCM1, CNOT6L, RHOC, TMEM205, NAP1L4, SGMS1, ZNF644, EEF1A1, PLCL1, AHNAK, PRKAR2A, PHLDA1, RPA3, SH3KBP1, RNF115, UBE2K, MYCBP2, PSMB8, ATP2A2, STAT3, KMT2C, INPP4B, PEBP1, CD8A, C1QB, HIPK1, ZEB1, GRK5, LPIN1, HLA-DMA, ADGRE5, HLA-DRA, MT2A, ARHGAP15, IL7R, FCER1G, FOXO3, HSPA8, XYLT1, TRERF1, GNA13, BSG, SEMA4D, SLAMF1, RPS3A, BBLN, NUFIP2, PHPT1, FAF1, BAX, MED13L, SIK2, SRRM2, NPC1, TBC1D5, KANSL1, GALM, HLA-DQB1, CDK17, NCK2, BATF, SOD1, HECA, BTG3, TMEM141, GPBP1, WSB1, PITPNC1, RALGAPA1, ACAP2, SLA, USP9X, ATOX1, PDK4, KDM6A, HLA-DRB5, SAT1, PTPN1, RBPJ, S100A4, TSPYL2, TYROBP, CD9, STAT5B, FOXO1, MYL12A, CCL4, ACTB, GADD45B, RASA2, BRD4, PGK1, MAP4K4, RAP1A, DIAPH1, CHCHD10, ARID2, ANKRD28, RAB9A, SLC4A7, LDLRAD4, CD81, NCOA2, IL6ST, RAC2, ELL2, STAU1, CD151, PPP3CA, ACTN4, ANXA4, JMJD1C, CST3, TNRC6B, SFMBT2, FLI1, SAA1, PRKX, TIMP1, LRBA, CRYBG1, PGRMC1, USP15, VAV3, S100A10, NSD3, COX5B, MALT1, EPC1, RPLP0, CD7, BRI3, REV3L, JUN, UBAC2, PHLPP1, CD96, VPS13B, TMEM176A, RPL34, CD6, PPIA, GBF1, ST3GAL1, TAF15, FBXO11, RPL39, KLF12, DUSP10, TUBB, CLIC1, ARB2A, DNM2, MARK3, RBM39, NUP98, PDZK1IP1, RCOR1, TAOK3, HINT1, EML4, GZMM, FXYD5, PSAP, RANBP9, DOCK2, PHTF2, MTDH, IFITM3, KLRB1, ACAA2, CTSC, DEPP1, CYB5R3, MAP3K2, NIBAN1, C1QA, HPGD, SERPINB9, GBP5, CYRIB, ARHGAP26, AKAP13, AKR1A1, RBMS1, CKS2, PBX4, HSP90AB1, CRYAB, TUBB4B, TBCA, SAMHD1, TXN, HCST, IKZF3, PTPN22, FOXP3, CD74, ETV6, MT1X, STK10, IQGAP2, CORO1B, BICDL1, EPB41, GPCPD1, TUBA1B, FOS, MZT2B, ADD3, WDR26, TGFBR2, PPP1R16B, CMIP, WNK1, SETD2, RAB11FIP1, LTB, HERPUD1, FAM107B, RTN4, ZBTB20, GPATCH8, AP2S1, BTBD9, HCFC1R1, FRYL, ZBTB38, CYTH1, PRDM1, POLR2A, PDE4B, MAP3K5, RUNX3, GPX3, TRPS1, NR3C1, ETS1, FBXW7, RASA1, ICOS, INPP5D, ZEB2, DDX6, NAT8, DNAJB1, RBM6, RARRES2, VKORC1, USP3, DNAJC1, CEMIP2, IGFBP7, MACF1, GRB2, ZFAND3, LRRFIP1, HNRNPLL, PRDX2, NDUFAB1, USP47, TANK, RAB8B, GZMH, UBAP1, CASP1, YWHAE, GSPT1, RPSA, OGA, ZNF331, ATP5MC1, TBC1D4, GPRIN3, LPP, PDCD6, ITSN2, BIRC6, ABHD3, CARD16, CRIP2, KAT6A, PHACTR2, RELB, ANK3, RAPGEF2, ZC3HAV1, SIPA1L1, EPS15, UBE2G1, ASXL1, SSH2, ADK, RAB1A, SERINC5, B4GALT1, PARP8
Column: jitc-13-1-s004.xlsx-CD4_T-symbol

Genes (515): SNRPD1, VCAM1, RUNX1, PMAIP1, STMN1, ATRX, TNIK, MAPRE2, CACYBP, COX5A, LYST, GAPDH, PIK3R1, ANP32E, RABGAP1L, JPT1, IER2, PCLAF, NCALD, SLC2A3, FOS, ANXA2, MZT2A, GPRIN3, DEK, BAZ1A, ATF3, TGFB1, HLA-DQB1, ACOT7, GADD45B, VIM, CD27, ASF1B, TTN, HMGB3, SNRPB, PHLDA1, DCTN3, JARID2, TNFRSF9, MBNL2, TYROBP, SYNE2, TUBB4B, UBE2C, CD96, ANKRD44, TALDO1, ENO1, IFNG, DUSP1, ARID4B, BIRC5, GATAD2B, CENPX, LGALS1, MAML2, FLI1, HIVEP2, RAB8B, NSD2, NUCKS1, CCNA2, MCM7, CKS1B, HSP90AA1, SMARCA2, PPP2R5A, SETD2, CRIP1, ARIH1, SUMO2, TOX, DOK2, IFT25, ELL2, PLP2, BANF1, GPCPD1, CDK1, NFKBIA, IFI27L1, ARPC2, RAB11FIP1, RPA3, EBP, PSMB8, MAD2L2, ASH1L, RBBP7, PFN1, APBA2, NRM, THEMIS, PSMC3, ARID1B, CLIC1, COTL1, GLS, SNRPF, RANBP1, CKS2, UBE2T, CDT1, TXK, STAT5B, IKZF3, UBB, COXFA4, NCAPG2, NDUFC2, HSPH1, EPS15, ZBTB20, HSPA6, COX6C, ARL15, ACTB, SOCS1, MAN2A1, FYN, SFMBT2, RLF, PPP1CB, PKMYT1, CST7, H1-5, ACTG1, PRKAR2A, MCM5, CDC14A, CCDC167, ANAPC11, SCML4, HLA-DQA1, PPP1CA, SLFN12L, PRKCB, ANXA5, CARHSP1, RNASEH2C, MZT2B, ERH, DBI, UBC, PTMS, TMEM106C, GNA13, PAN3, NAA38, PHF19, PELI1, BAG3, AURKB, BRAF, GGH, TMEM181, RBX1, RASA1, ATP8A1, PPP3CA, NUP98, DNAJC9, H2AZ1, MACROH2A1, HMGN1, MCM3, ASPM, CENPK, NR4A1, IL2RG, PCM1, PITPNC1, TNFSF9, KLF12, ZC3HAV1, CFL1, ARL6IP1, SKA2, KIF22, TOP2A, CENPW, ASAP1, CDKN2D, ATP5PF, HAVCR2, NUP153, PSMB6, NDUFB2, HSPA8, CENPM, KDM6A, ARHGAP26, CCNH, RASA2, USP34, DIAPH1, PKM, ATP5MF, CAMK1D, H4C3, KIF13B, RRM2, UBR5, RANBP2, HSPA1B, CTSC, HSP90AB1, TGFBR2, TPI1, ESYT2, CDC42SE2, LDHB, ARAP2, JAK1, QKI, PARP8, FBXO11, FBXO34, CCND2, HLA-DPB1, CAMK4, RALGAPA1, ELF1, BATF, MAZ, TXN, ATP11B, TMPO, TACC3, NDUFB1, H1-4, BTG2, ALYREF, CCNB2, MGAT5, HLA-DRB5, HLA-DPA1, PSMB9, H3-3A, GATAD2A, CENPU, CLSPN, KNL1, TRERF1, NKG7, ZSWIM6, MSI2, PIP4K2A, TMSB10, CD70, CDK17, DEDD2, DOCK10, UBE2H, S100A10, ANXA1, FYB1, USP25, CD74, PDE7A, STAT4, ILF2, LSM4, PSME2, CENPN, HNRNPA3, CRYBG1, SH3BGRL3, GNG2, LDHA, CDCA3, SAMHD1, FBXW7, SPATS2L, HMOX1, MBP, PRKCH, CHD2, IKZF1, TK1, DNAJB4, SKI, SAC3D1, MACF1, CHD1, ZFAND2A, SLC38A1, FABP5, RORA, CCL4, STAU1, KANSL1, DUSP4, NIPBL, HMGN2, HNRNPLL, CFLAR, DYRK1A, C12orf75, ATXN1, PPP1R15A, SLC4A7, ATP2B1, MDH1, COX8A, CDKN3, CHST11, SNRPG, PSME4, HSPA1A, NCOA3, ATF7IP, MLLT3, GNG5, S100A4, TUBA1B, MKI67, RPLP0, ZEB2, FKBP5, PPP2R2B, FXYD2, KAT6A, PTPN22, AOAH, MBNL1, TUBA1C, AUTS2, ATP5MC3, CORO1A, AHNAK, SNX9, IQGAP2, ATAD2, NUDT1, DDX39A, GZMK, ANKRD11, USP15, MRPL51, NDUFB11, H1-3, SMYD3, BLOC1S1, RPL39L, MRPL52, NCOA2, PBX4, PRRC2C, H2AC11, SIK3, PSMB3, FOXO1, CMC1, CYTH1, H2AX, SYTL3, CCSER2, PTMA, MAD2L1, REV3L, PDE4B, WHRN, FDPS, CBX3, ATP5MG, CNOT6L, HLA-DRB1, SSH2, CD82, UTRN, HNRNPAB, CARD16, UCP2, CELF2, PAM, TNRC6B, PICALM, ITK, DCXR, TUBB, KLF6, LAG3, CRTAM, NKTR, EML4, USP3, DTYMK, SAMSN1, FNBP1, TXNIP, USP9X, SNRPE, ARHGEF3, H2AC20, TRPS1, BTBD9, HELLS, PCNX1, SPC25, SYNE1, FAM107B, RNF38, BCL2, TFDP1, STK4, DENND4A, NUCB2, IL7R, DNAJB1, ATP1B3, DUT, PPP2R5C, KIFC1, NIBAN1, CDKN2C, SLC25A5, ARPC5, CENPH, INPP4B, HSPB1, EPB41, HLA-DRA, KMT2C, ZFAND3, HMGB2, DDX3X, MED13L, FAM3C, HERC1, REL, ANP32B, NEK7, NUSAP1, WDR76, HNRNPC, ARHGAP15, GRK5, H2AC14, LSM3, HSPD1, RPS6KA3, MRPL18, OGT, ATOSA, ADGRE5, OSBPL8, INPP5D, PTGER4, CBLB, YBX1, RNF19A, DHFR, SAE1, WNK1, CENPF, HPRT1, CDC20, CEMIP2, AGO2, RAN, PPIA, ANAPC15, CALM3, CENPP, ZNF609, TPX2, PTPRC, SIPA1L1, RCOR1, MAP2K1, AP2S1, APOC1, MYH9, HSPE1, SNRPC, SGMS1, LPP, BCL11B, NCOA1, PPP1R16B, TYMS, JUN, UBE2S, ZMYM2, ARPC1B, LSM5, HNRNPA2B1, AKAP13, PCNA, H2AZ2, KLF2, LSP1, JMJD1C, SMC4, SIVA1, PTTG1, GSTP1, RGS2, DNAJA4, STIM2, STAT3, SRP9, ABCC1, ZHX2, ACYP1, TNFAIP3, H1-2, SMURF2, ZWINT, PGAM1, SMCHD1, HMGB1
Column: jitc-13-1-s004.xlsx-CD8_T-gene_id

Genes (521): ARIH1, RAB8B, IFNG, WDR76, H2AC14, HSPH1, PDE7A, CACYBP, NUCB2, MAD2L2, FOS, WHRN, SAC3D1, CDC20, AKAP13, CENPH, MGAT5, HSPD1, C12orf75, MBNL2, PRRC2C, ENO1, AGO2, MAZ, ATAD2, HELLS, NUP98, ANP32E, UBE2T, NDUFB11, CDCA3, HERC1, MT-CO2, ACTG1, UBE2S, SYNE1, SLC2A3, CDC14A, THEMIS, NSD2, TNRC6B, FYN, HNRNPAB, ZBTB20, MAD2L1, NUCKS1, HMGB1, ANAPC11, HLA-DRB1, NCOA3, ARID4B, NKTR, USP3, CTSC, CHST11, ABCC1, STAU1, IL2RG, CDKN2C, LSM4, ARPC5, KIF22, HMGB3, MSI2, HAVCR2, SAE1, H2AZ2, CD82, SLFN12L, NUSAP1, TMPO, ATP5MG, HPRT1, TUBB, RNF38, NRM, PTMA, APOC1, FOXO1, RUNX1, CARD16, ATP5MF, CENPX, CRYBG1, PRKAR2A, SLC25A5, CLSPN, DYRK1A, DNAJA4, DOK2, SOCS1, PCNX1, ILF2, PBX4, NFKBIA, GPCPD1, USP25, BRAF, BCL2, UTRN, HNRNPA2B1, HMGN1, SNRPG, PIK3R1, KMT2C, PRKCH, KLF12, ATXN1, JPT1, SKA2, BAG3, ATRX, TPI1, CST7, PTGER4, MED13L, DENND4A, IQGAP2, PSME4, HIVEP2, REV3L, H2AZ1, GNG2, JARID2, OGT, LDHA, WNK1, PPP1CA, MCM3, KLF2, ARPC2, SMCHD1, NCOA1, FNBP1, PDE4B, FXYD2, CCNB2, RPA3, PKM, DCXR, ATP1B3, ARHGAP26, TRERF1, ALYREF, SFMBT2, LDHB, HLA-DQB1, DNAJC9, H4C3, DIAPH1, AP2S1, HSPB1, CNOT6L, NDUFB2, PCM1, ZNF609, LSP1, H1-3, SH3BGRL3, MDH1, CD74, PTTG1, ASAP1, BCL11B, KANSL1, NCALD, NUDT1, HLA-DPA1, RPS6KA3, ERH, PTPRC, APBA2, CENPN, ATF3, ZWINT, MBP, CENPM, IER2, CBLB, MBNL1, PMAIP1, HNRNPC, SAMSN1, S100A10, KLF6, PSMB6, CELF2, SIPA1L1, H1-2, CCL4, RORA, EML4, YBX1, MCM7, REL, UBR5, HMGB2, SIK3, VIM, PITPNC1, SNRPF, RLF, CHD2, IFI27L1, CENPF, DEDD2, GAPDH, GATAD2A, SYTL3, STAT5B, ZMYM2, TYMS, DUT, MRPL52, PKMYT1, ASPM, IKZF3, KIF13B, LAG3, COTL1, TK1, RASA1, ASF1B, CENPW, EPB41, ASH1L, LGALS1, INPP4B, RNF19A, RABGAP1L, PICALM, ZSWIM6, CKS2, PPP3CA, DDX39A, UBB, DUSP4, DNAJB1, SNRPC, RANBP2, MAML2, H1-5, SGMS1, EPS15, NCOA2, ANXA1, ARPC1B, ATP11B, DNAJB4, STAT3, CAMK1D, ANAPC15, COX8A, ITK, ATOSA, PSMB3, ESYT2, TMEM181, FYB1, PARP8, PLP2, MRPL51, CDK1, HLA-DRA, H1-4, HSP90AB1, CDKN2D, HSPA1A, SMARCA2, CFLAR, TXN, UBE2H, ARAP2, ARID1B, SNX9, RASA2, DTYMK, TGFBR2, IKZF1, FKBP5, RNASEH2C, MZT2A, PPP1R16B, HSPA6, NIPBL, JAK1, CCSER2, FAM3C, STAT4, ANXA5, NAA38, PAM, ACYP1, CRIP1, SMYD3, CBX3, H2AC20, LPP, CENPK, COX5A, ANKRD11, CORO1A, SAMHD1, PCNA, JUN, CHD1, PSMB9, USP15, MT-ND1, MT-CYB, FABP5, BLOC1S1, GZMK, TUBA1B, CAMK4, BIRC5, GLS, DOCK10, TPX2, HSP90AA1, CCDC167, GRK5, TXNIP, NR4A1, TTN, MAPRE2, SUMO2, MAN2A1, PTPN22, IL7R, RANBP1, UBE2C, FBXW7, TXK, ANKRD44, PFN1, CENPU, CCNH, STIM2, TNFAIP3, MACF1, PELI1, CD27, PPIA, NDUFC2, BATF, SPATS2L, FBXO11, PCLAF, CDKN3, RCOR1, ANXA2, KIFC1, BTBD9, SMURF2, ATP2B1, CYTH1, ATP8A1, TOP2A, FAM107B, PPP1R15A, MKI67, SLC4A7, ZFAND3, MCM5, ZC3HAV1, RAN, PPP2R5A, PPP2R5C, TUBB4B, CMC1, TYROBP, FLI1, TMEM106C, HNRNPA3, AHNAK, USP9X, NKG7, CDC42SE2, KAT6A, BAZ1A, ELL2, DCTN3, PSMB8, MYH9, IFT25, RRM2, HMOX1, RPL39L, PAN3, ATF7IP, H3C2, CD70, PHLDA1, KDM6A, LYST, JMJD1C, TOX, ELF1, DEK, NDUFB1, SPC25, SNRPD1, PSMC3, ATP5MC3, CALM3, S100A4, FDPS, ADGRE5, BTG2, CARHSP1, TUBA1C, CENPP, GADD45B, MLLT3, HNRNPLL, GPRIN3, RGS2, H2AC11, CD96, HMGN2, TNFRSF9, HSPA1B, STMN1, ZFAND2A, UCP2, USP34, FBXO34, TALDO1, PRKCB, EBP, SCML4, NUP153, SLC38A1, UBC, SETD2, ATP5PF, SRP9, CEMIP2, CFL1, HLA-DQA1, AOAH, CRTAM, KNL1, ACTB, RPLP0, PTMS, DHFR, HSPE1, H3-3A, SMC4, PPP2R2B, ANP32B, LSM5, COXFA4, SKI, PSME2, SIVA1, COX6C, NCAPG2, CKS1B, BANF1, GSTP1, ARHGEF3, MT-CO1, GNG5, HSPA8, GNA13, INPP5D, DUSP1, DDX3X, OSBPL8, CDK17, RAB11FIP1, ARHGAP15, RBBP7, SNRPB, QKI, PIP4K2A, TNFSF9, MT-ATP6, GATAD2B, MACROH2A1, ZHX2, MAP2K1, ARL15, TMSB10, TFDP1, AUTS2, CCNA2, CDT1, HLA-DPB1, VCAM1, PGAM1, HLA-DRB5, SYNE2, ZEB2, LSM3, TNIK, MRPL18, PHF19, TGFB1, NEK7, H2AX, ARL6IP1, RALGAPA1, PPP1CB, NIBAN1, CLIC1, TRPS1, SNRPE, RBX1, SSH2, TACC3, AURKB, CCND2, STK4, MZT2B, GGH, DBI, ACOT7
Column: jitc-13-1-s004.xlsx-CD8_T-symbol

Genes (694): KMT2E, P4HA1, SH3KBP1, CRLF3, USP15, STAG1, BAZ1A, DNAJB4, AKAP9, CRYAB, PAFAH1B1, PRDM2, PPP3CA, FCGR3A, NCOA1, ZMIZ1, FNBP1, PTPRJ, UBASH3B, FRYL, CHST11, ETS1, CYLD, ATP2B1, ABCC1, ANKRD44, SAMSN1, WSB1, NIBAN1, SCAF11, ROCK1, HSPD1, GNG2, IL32, PCED1B, LPIN2, SH3BGRL3, MBNL2, TNRC6B, SMCHD1, MKLN1, BPTF, PTPRA, FNDC3B, CCL4, PLEKHA2, ARRDC3, B4GALT1, NKTR, SERINC5, GNA13, GPCPD1, ERBIN, PSME2, PTPRC, TRA2A, AFTPH, SRPK2, DNAJB1, UBL7, KDM6A, UTRN, DIAPH1, SYTL3, TOX, SLC12A6, ATOX1, RNF38, CTSD, RAB8B, CAB39, PNISR, ANKRD28, USP12, CTSH, SLC38A1, SON, MRPL1, ITK, TMEM131L, DDX6, CCDC91, ASXL1, RPS6KA3, ADD3, CRADD, CUL3, IKZF1, STIM2, ITSN2, LST1, CNST, SNX9, RUNX1, MS4A7, CCND3, NOP58, PIP4K2A, TXNDC11, TIPARP, ANKRD37, HNRNPC, ZEB1, AKAP13, KANSL1, FOXO1, JAK1, PHTF2, A2M, NCOR1, LYZ, CD14, EML4, EPC1, BABAM2, ADK, SGPP2, ASH1L, KIF13B, ERC1, ATP2B4, PRKCB, FBXO34, ARHGAP26, KDM2A, CDKN2C, YPEL2, LUZP1, WNK1, TRIM14, CEBPB, TYROBP, TNFAIP3, FNBP4, ATXN1, PLEKHG1, CELF2, NUFIP2, BEX3, CD58, GOLGA8B, PRRC2C, SLTM, CORO1B, CCDC88C, MAST4, NUP98, PUM2, GATAD2B, SPAG9, CNDP2, PHACTR2, CASK, OTULIN, TTC19, SYNE2, APOC1, CNPY3, MBNL1, TAF15, FAM107B, SLC4A7, CDKN2A, RPL8, CARD16, ARID2, JDP2, NFKBIA, APOE, ZBTB38, ACTB, TSPAN5, MAP3K2, ARB2A, USP9X, IL21R, FBXW11, PPP2R5C, CRTC3, CNOT1, CDR2, EXT1, C1QA, TLK1, ZC3H7A, HSPA1B, ITGA4, MAFB, ZBTB35, TANK, CCL20, DDHD1, PYCARD, PTPMT1, TFRC, GLUL, CNOT6L, RBM39, CSGALNACT2, UBR5, LAYN, GNG5, OSBPL8, XRN1, PITPNC1, NKG7, NSD3, IER3, CRYBG1, DNPH1, CENPC, PLCL1, SERTAD2, AFF1, TAOK3, TYMP, RORA, RNF19A, AHNAK, CD81, MYO5A, NCOA2, COPA, STK24, PARP8, EPHX2, GLS, GZMA, MSI2, BACH1, LAPTM4B, BICDL1, PPP3CC, MAGT1, CCDC141, CAMK1D, DYRK1A, PHF20, TBC1D5, HLA-DPB1, ATF6, ELL2, PHIP, EEF1D, S100A4, ZCCHC7, STAT5B, NPC1, KLF6, EPB41, LGALS1, TCF12, ACYP2, EZH2, RHOH, ELOVL5, GALM, CTSC, FAF1, NLRC5, ARHGAP25, RBPJ, UBE2K, SPATS2L, SGPP1, CCNH, ZBTB20, IQGAP1, RLF, GAPDH, JARID2, STAU1, NR3C1, MRTFA, CD74, COXFA4L2, CLIC1, FXYD5, PTPN1, USP47, JMJD1C, HLA-DMB, SKI, SELENOI, ATP2A2, MALSU1, AOAH, NFKB1, CPM, NEK7, STAT3, HSPB1, CAMK4, HSPH1, ZNF331, GOLGB1, RAP1GDS1, ZC3HAV1, CMSS1, DUSP4, KLRB1, QKI, ITPKB, SUCLG2, EXOC4, PDS5A, NABP1, PDK4, SUSD6, ARL15, SF3B1, SGMS1, PAK2, ELMO1, BCL11B, ARID5B, RALGAPA1, PHLDA1, TALDO1, NFAT5, KDM6B, FOXN2, ARID1B, UBE2H, NSMCE2, PELI1, CD3E, PUM1, MYH9, GCNT1, CST3, ABHD18, LIMS1, PKM, LPP, LDLRAD4, CDC14A, MAGEH1, CDK17, BCL2, VTI1A, MSR1, TOP1, ELF1, DDX17, HELZ, APBB1IP, MS4A6A, RAB30, TBL1XR1, CMIP, ZHX2, GPATCH8, IL6ST, MED13L, IGF2R, DIP2B, CLEC2D, FUT8, MAP3K14, THADA, RAB11FIP1, NAP1L4, HSPA1A, CYRIB, FCER1G, SEMA4D, ICA1, RHOB, ZSWIM6, CEP120, BRD4, RPL19, CEP350, TNFRSF18, GPD1L, PTPN2, TTN, SSH2, ATXN7L1, CTNNAL1, CCL3, C1QB, BMAL1, CHORDC1, HLA-DQA1, KDM4C, TULP4, RNF213, STIM1, CD7, FTL, RNF115, ANXA1, INPP5D, CLASP1, ANKRD11, SESN3, KMT2C, ATP13A3, FOXO3, RC3H1, ORC4, GTF2H1, PBX4, STX5, RPL5, GLG1, RPS3A, RPL11, NIPBL, VPS13B, PRKACB, MALT1, PFN1, ABI1, PRKCQ, WWOX, KAT6B, IKZF3, SPIDR, RIPOR2, LRRFIP1, FOXP3, GLCCI1, CDKAL1, PSAP, ATP1B3, GPX1, MED13, REL, CAST, SNX25, TIAM1, SMYD3, RPL10, ATF3, DYNC1I2, ITPR1, DOCK8, GPRIN3, GZMK, RPL7A, LYRM2, FYN, PTBP3, MECP2, ARHGDIB, UHRF2, ZNF292, MAP3K5, STT3B, DGKH, VAV3, ZFAND3, AIF1, CTLA4, PDE7A, USP34, PCNX1, CDK13, ARRB2, SMAP2, DPYD, SPI1, PSMD9, OGA, CARD11, MAP2K1, OGT, MAML2, S100A11, PAG1, DOCK2, FNDC3A, BTBD9, PHC3, ZMYM2, NPC2, TRAPPC9, COG5, TAB2, DNAJC1, STAG2, CYTH1, GPHN, MCU, IL2RA, KDM2B, METRNL, ARIH1, USP3, STK4, SMC5, JUN, HLA-DPA1, EPSTI1, PPP1R12A, MAN1A2, IFITM3, SMARCA2, RASGRP1, HLA-DMA, CUL9, MARCHF7, PPP1CB, HERPUD1, CCL5, TRAF3, ZNF609, GRN, ASXL2, RNASE1, ABHD3, MDFIC, RBM25, KLHL24, RANBP9, SETD2, CEBPD, ESYT2, FUS, PTPN22, RNASE6, CDC42SE2, RTKN2, CTSL, DOCK10, TBC1D4, PPP1R16B, TNFAIP8, LDHB, ZNF831, RAB1A, GRB2, BCAS3, PICALM, IQGAP2, PSME4, RBM6, TNFRSF4, AGO2, IPCEF1, HLA-DQB1, INPP4B, KAT6A, AFF4, NCK2, ADAM10, BIRC6, PCM1, PAN3, NFATC3, HSBP1, RNF144B, ANKRD17, COX5A, G3BP1, FABP5, PHF21A, PPP2R2A, GK, DENND4A, ARHGEF3, ATRX, ARID4B, MARCHF3, BRAF, DRAP1, UCP2, PACS1, THRAP3, UBAP1, RASA2, RAP1A, COP1, STAM, CREBBP, PDE3B, C1QC, CRY1, NT5C3A, DUSP16, IL1R2, MAPRE2, CD247, MAP3K3, KAT2B, SPTAN1, IKZF2, ANKRD12, HUWE1, ACSL4, WAC, SGK1, IFT57, MAP3K1, RPS6KA5, ADGRE5, FKBP5, CAMK2D, LCOR, MARCHF6, FGL2, SGTB, TAGLN2, EPS15, PIK3R5, HLA-DRA, SAMHD1, EIF4G3, RASSF3, CCND2, LAIR2, FTH1, HLA-DRB1, HNRNPLL, NEDD9, IL18, LRBA, MLLT3, CD27, STK10, RAPGEF1, STAT4, FBXO11, HIVEP2, MYCBP2, MAP4K4, CSK, GADD45A, ARHGAP15, CFD, UBR2, RFX7, CD83, HIBCH, HLA-A, CEP85L, JAZF1, DHX36, OGFRL1, KLF12, LTB, CADM1, CHD1, RAB32, TRERF1, CCDC57, MACF1, PHLPP1, FOXN3, GOLGA4, MORF4L2, FLI1, IL18R1, GMDS, ATF7IP, RASA1, MARK3, RABGAP1L, CCSER2, TNIK, ENO1, FCGRT, NCOA3, ATOSA, HERC1, RFTN1, JMY, CHD2, BLTP1, FBXW7, SIK3, TRPS1, CELF1, SIPA1L1, GPBP1, SLC25A4, PPP6R3, BBX, ACAP2, CBLB, ATP11B, SKAP1, SLC7A6, SREBF2, GRK5, REV3L, ENTPD1, PAM, CEMIP2, GBF1, PRKCH
Column: jitc-13-1-s004.xlsx-Treg-gene_id

Genes (692): ITGA4, CAST, IQGAP1, TNFAIP3, BMAL1, THADA, GOLGB1, FNBP4, ZNF831, ZHX2, DIAPH1, GPBP1, STAM, NKG7, TBC1D4, ZBTB38, RC3H1, IGF2R, MAP3K3, GLS, CELF2, CSGALNACT2, PHF21A, MCU, ITPKB, RIPOR2, P4HA1, IL32, NSMCE2, HLA-DRB1, TNIK, ZFAND3, FAM107B, KAT6A, PTPMT1, SGMS1, PRKCQ, HSPB1, ITSN2, STAT5B, PCNX1, CRYAB, BPTF, SMAP2, PAG1, GNA13, UHRF2, KAT2B, FNBP1, CADM1, RALGAPA1, CAMK1D, ADGRE5, FOXN3, CRTC3, ARHGAP25, SNX25, PDS5A, RASA1, CCSER2, NPC2, ELF1, WWOX, FUS, RNF144B, NUFIP2, JUN, DDX6, PSAP, KDM2A, ACAP2, RLF, PICALM, RNASE1, EIF4G3, PSME2, NR3C1, FLI1, OGA, RAB30, IFITM3, PRDM2, COG5, PARP8, CMIP, MAN1A2, TULP4, TNFRSF18, ARRDC3, CDC14A, RAB32, PTPRC, SMC5, ABHD3, SAMSN1, MALSU1, IFT57, MAGEH1, ARID2, SERTAD2, SIK3, KANSL1, PPP2R5C, JDP2, HSBP1, PAM, CUL3, TSPAN5, GCNT1, VAV3, COXFA4L2, SLC25A4, GNG2, HIBCH, ZMIZ1, FRYL, RTKN2, MAP3K5, ZSWIM6, WSB1, ATXN1, IL18R1, MBNL1, CDKAL1, BBX, CAB39, GATAD2B, FNDC3B, RAB8B, KDM4C, REV3L, KAT6B, UBAP1, MORF4L2, NFKBIA, KLF12, LYZ, ENTPD1, JAZF1, IKZF1, MT-CO1, RFX7, MACF1, ARHGAP15, TNRC6B, ORC4, LDHB, SH3KBP1, EXT1, CDK13, CTSD, LUZP1, ATP2B1, AFF4, PTPRA, NCOA3, CCL3, RASSF3, ACSL4, TNFRSF4, CD58, CEBPD, MAGT1, LAIR2, CNOT6L, PHTF2, DUSP16, MAP4K4, STX5, PLEKHG1, RNF38, DDHD1, FXYD5, GPD1L, MRTFA, UBL7, SH3BGRL3, RPS6KA3, TTN, PDE3B, TAGLN2, TOX, SMYD3, SPATS2L, CTSL, ATP2B4, MRPL1, RPL11, MKLN1, DRAP1, PFN1, CNST, TRERF1, B4GALT1, ICA1, CD247, HSPH1, RAP1GDS1, PYCARD, IL18, CD14, RBM39, DPYD, HLA-DRA, CDC42SE2, WNK1, ARHGEF3, CCDC91, ANXA1, CBLB, GPRIN3, FOXO3, ARIH1, CRADD, FNDC3A, CAMK2D, FOXN2, ARID1B, AIF1, STAU1, ABCC1, ATF3, CARD11, DIP2B, FBXW11, RUNX1, COP1, PCM1, PBX4, SYTL3, KDM6A, C1QC, CDKN2A, GNG5, RBM6, STK4, ZCCHC7, PPP1R16B, OSBPL8, HLA-DQB1, BEX3, RASA2, MAP2K1, CD7, IKZF2, BABAM2, GTF2H1, UTRN, TANK, ESYT2, EPB41, TRPS1, METRNL, SCAF11, SSH2, BRAF, LST1, EPC1, CNOT1, NEK7, PIK3R5, ARHGAP26, TIPARP, MALT1, CYLD, GZMK, LRRFIP1, GOLGA4, DNAJB1, NOP58, WAC, BCAS3, QKI, JMY, SLC4A7, RAPGEF1, ADK, ATF6, FTH1, RHOH, EPSTI1, PKM, ZC3H7A, SMARCA2, NFAT5, CORO1B, ELOVL5, MSR1, SPAG9, PHF20, TBL1XR1, SKI, APBB1IP, PRRC2C, SON, MED13L, NABP1, CEP85L, ATP1B3, FCER1G, GLG1, CHD2, PDK4, DYNC1I2, CRYBG1, GPATCH8, USP9X, SLC38A1, SPTAN1, ANKRD44, USP12, UBE2K, STAG1, FCGRT, ATRX, SETD2, BLTP1, CLASP1, NPC1, CAMK4, ANKRD11, GZMA, SRPK2, PITPNC1, ZMYM2, NUP98, ANKRD28, FOXP3, PUM1, AGO2, PTPN22, ZEB1, RPL7A, CEMIP2, SGK1, VTI1A, ENO1, ARID5B, GOLGA8B, ATP2A2, HLA-DPA1, OGFRL1, THRAP3, PHLDA1, PSME4, CRLF3, PHLPP1, NFKB1, RFTN1, HLA-DPB1, FGL2, MAP3K2, SPI1, ABI1, SLTM, ARL15, HLA-A, CHD1, IQGAP2, AHNAK, GRN, FCGR3A, NEDD9, SEMA4D, MBNL2, MECP2, KLF6, MYO5A, GPHN, TXNDC11, CSK, SELENOI, IER3, NIPBL, STIM2, RPS6KA5, MSI2, CELF1, A2M, PACS1, CTNNAL1, IL21R, ZBTB35, COX5A, CREBBP, GALM, LPP, NAP1L4, C1QB, PTPN1, NIBAN1, ASH1L, CCL20, PUM2, TFRC, CCDC141, YPEL2, KDM2B, TOP1, ARB2A, SF3B1, RHOB, UBR2, TTC19, BCL2, MDFIC, NLRC5, NCK2, DHX36, LPIN2, UBR5, LAYN, TAOK3, APOE, ANKRD17, KIF13B, TALDO1, CASK, EXOC4, ZNF331, ATOSA, CD83, INPP4B, CRY1, S100A11, CD3E, AKAP13, USP3, GMDS, ATP11B, LGALS1, PAFAH1B1, CENPC, AKAP9, UBASH3B, ATOX1, CHORDC1, CD81, TLK1, RORA, CEP120, CST3, IL6ST, TAF15, TAB2, MS4A6A, REL, BRD4, SUSD6, PTPRJ, STAT3, ATXN7L1, ZNF292, RAB11FIP1, TBC1D5, STAG2, ACTB, OTULIN, COPA, RAP1A, CTSC, CCND2, SGPP2, BCL11B, PRKACB, STIM1, SYNE2, PDE7A, FBXW7, ARHGDIB, ERBIN, SLC12A6, PHACTR2, AFF1, ITPR1, HELZ, PCED1B, CTLA4, EEF1D, SMCHD1, PPP3CC, NKTR, VPS13B, AOAH, RAB1A, S100A4, C1QA, FUT8, GLCCI1, CPM, ACYP2, ANKRD37, GRB2, NT5C3A, DYRK1A, BIRC6, DGKH, PRKCB, PIP4K2A, CFD, EML4, PPP6R3, PSMD9, HERC1, ELMO1, PPP2R2A, FABP5, GADD45A, SGPP1, PLEKHA2, HERPUD1, DDX17, DENND4A, TRAF3, HUWE1, SGTB, SPIDR, LYRM2, EZH2, MAST4, HLA-DQA1, GLUL, HLA-DMB, GRK5, PELI1, NSD3, ZNF609, CLEC2D, ELL2, HSPD1, MYH9, LAPTM4B, JMJD1C, ABHD18, PPP3CA, RBM25, DUSP4, FAF1, DNAJC1, CCDC57, BICDL1, MAPRE2, CUL9, DOCK10, RBPJ, RNF19A, MS4A7, ZBTB20, CNPY3, CYTH1, RPL10, TMEM131L, SLC7A6, GBF1, CYRIB, ROCK1, TRA2A, CCL5, INPP5D, FBXO11, IKZF3, DNAJB4, JARID2, CDKN2C, USP15, FTL, RNF115, ANKRD12, PNISR, RABGAP1L, KMT2E, ARRB2, UBE2H, RPS3A, CDR2, IL1R2, ZC3HAV1, PLCL1, ERC1, NCOA1, UCP2, CTSH, EPHX2, JAK1, SUCLG2, HSPA1A, HNRNPLL, CHST11, SAMHD1, IPCEF1, GPCPD1, KLHL24, RNF213, TYROBP, MAP3K14, GPX1, DNPH1, LIMS1, CNDP2, CCNH, SERINC5, CLIC1, RPL8, PPP1R12A, SKAP1, HLA-DMA, IL2RA, GK, TYMP, APOC1, SIPA1L1, KLRB1, DOCK2, CEP350, NCOA2, FOXO1, CD74, PTBP3, PHC3, TCF12, STK10, TNFAIP8, ADD3, ADAM10, USP34, PAK2, DOCK8, TRAPPC9, FKBP5, BAZ1A, RANBP9, RPL19, HSPA1B, STT3B, ASXL2, BTBD9, KMT2C, CEBPB, MAML2, CCL4, NCOR1, TRIM14, RNASE6, PHIP, MYCBP2, ASXL1, MARK3, PTPN2, CDK17, G3BP1, CARD16, ARID4B, CD27, NFATC3, RASGRP1, FBXO34, SREBF2, TIAM1, ATF7IP, HNRNPC, LTB, STK24, PRKCH, ATP13A3, SESN3, AFTPH, HIVEP2, FYN, EPS15, PPP1CB, KDM6B, BACH1, MAFB, RPL5, LRBA, OGT, ETS1, STAT4, SNX9, MLLT3, USP47, GAPDH, PAN3, LDLRAD4, CCDC88C, MAP3K1, MED13, ITK, CMSS1, XRN1, LCOR, CCND3
Column: jitc-13-1-s004.xlsx-Treg-symbol

Paper: PMC11748785 (part 5 of 6)
